Paper: PMC4665845
Gene lists read by software from the paper's tables and supplementary files (Rummagene). Names were converted to human gene symbols, whatever the organism studied; row order is not kept.

Column: etm-10-05-1796.nxml--Gene_symbol
Caption: were downregulated (Table I). The top 50 upregulated and downregulated DEGs are presented in **Table II**  The top 50 upregulated and downregulated differentially expressed genes (DEGs) in the metastatic osteosarcoma (OS) tissue samples, as compared with the non-metastatic OS tissue samplesUpregulatedSFTPCSFTPA2SFTPBSCGB1A1SFTPDCYP4B1TACSTD2HOPXLAMP3SERPINA1CLDN18CCL18C4BPAGPRC5ASLC34A2ADH1BAGERCEACAM6HPGDMUC1CXCL2CDH1TMEM100TNS1SLPIFOSMFAP4MARCOCAV1KRT19MESTIGJAQP3KRT7EMP2ICAM1FCN3C1orf116PTGS2CD52CLIC5CLIC3VWFCAV2CLUAPOC1CTSHINHBATPSAB1PTGDSDownregulatedMMP13PRAMEUCHL1RRM2KIAA0101ITGA4ADAM12CCNB1GOLM1ADAMTS5SLC6A15MAD2L1NEK2NCALDCDK1BUB1ACP1TRIP13BCAT1RAD51AP1IGF2BP3CCNB2RFC5SRPK1AURKAHIST3H2ATYMSPHBKIF20ARMDN1NME1MRPL42DNAJC12NPM3MRPS16PFKMNDUFS1HSPE1NUSAP1RPP40ALG13EEF1E1MRPL35HMMRUQCRFS1TWF1GGHOIP5MCTS1CEP55
Genes (100): ACP1, ADAM12, ADAMTS5, ADH1B, AGER, ALG13, APOC1, AQP3, AURKA, BCAT1, BUB1, C1orf116, C4BPA, CAV1, CAV2, CCL18, CCNB1, CCNB2, CD52, CDH1, CDK1, CEACAM6, CEP55, CLDN18, CLIC3, CLIC5, CLU, CTSH, CXCL2, CYP4B1, DNAJC12, EEF1E1, EMP2, FCN3, FOS, GGH, GOLM1, GPRC5A, H2AC25, HMMR, HOPX, HPGD, HSPE1, ICAM1, IGF2BP3, INHBA, ITGA4, JCHAIN, KIF20A, KRT19, KRT7, LAMP3, MAD2L1, MARCO, MCTS1, MEST, MFAP4, MMP13, MRPL35, MRPL42, MRPS16, MUC1, NCALD, NDUFS1, NEK2, NME1, NPM3, NUSAP1, OIP5, PCLAF, PFKM, PHB1, PRAME, PTGDS, PTGS2, RAD51AP1, RFC5, RMDN1, RPP40, RRM2, SCGB1A1, SERPINA1, SFTPA2, SFTPB, SFTPC, SFTPD, SLC34A2, SLC6A15, SLPI, SRPK1, TACSTD2, TMEM100, TNS1, TPSAB1, TRIP13, TWF1, TYMS, UCHL1, UQCRFS1, VWF
